Paper: PMC10979080
Source: Rummagene, which extracts columns of genes from supplementary tables. Genes are given as human symbols even where the study used another organism, and not in the table's order.

Column: main.nxml-Table_4-Economic_value
Genes (10): C12orf57, C2, C3, C4A, C5, C6, C7, C9, PLAC8, SUPT20H
